Paper: PMC9929559 (part 6 of 6)
Source: Rummagene, which extracts columns of genes from supplementary tables. Genes are given as human symbols even where the study used another organism, and not in the table's order.

Column: NIHMS1870531-supplement-10.xlsx-Old_IPA_Output-Unnamed_10
Caption: housekeeping genes, including Gapdh and Rplp0, were significantly more variable with age across tissues (**Table S8**)
Genes (53): BMP6, CDK6, CEBPB, COL5A3, COL6A1, COL6A2, COL6A3, CRY2, EGFR, FADD, GNAI2, GNB5, GPR146, GSTA3, HDAC4, HIF1A, HSP90AB1, HSPB1, HSPB2, INSR, ITGA11, ITGAV, JUN, KDR, MAP2K2, MAP3K6, MPRIP, NAMPT, NKX2-5, NR1D1, NUMB, PDE1B, PDE6D, PIP5K1B, PPM1K, PPP2R3A, PRKAR1A, PRKCA, PRKCE, RAPGEF4, RELB, RHOBTB1, RHOU, RPS6KA5, SLC27A3, SMAD2, SOX4, TGIF1, TLR3, TUBB2B, TUBG1, TWIST1, YWHAB

Column: NIHMS1870531-supplement-10.xlsx-Old_IPA_Output-Unnamed_11
Caption: housekeeping genes, including Gapdh and Rplp0, were significantly more variable with age across tissues (**Table S8**)
Genes (57): CAMK1, CDKN1A, COL6A1, COL6A2, COL6A3, CSNK2A1, E2F5, FGF18, FZD6, GNB5, GNG12, GPR22, HSPB1, HSPB2, IDH1, ITGAV, JUN, KDR, LIMS1, MAP2K2, MAP3K6, MAX, MMP14, NAMPT, NDUFS1, NGF, NKX2-5, NUP155, ORAI2, PARD6G, PDE1B, PDE3A, PER2, PIKFYVE, PMS2, PPM1K, PPP2R3A, PRKAR1A, PRKCA, PRKCE, RALGDS, RCAN1, RELB, RHOBTB1, RHOU, SEMA6D, SLC27A3, SMAD2, SNAP91, SOX9, STXBP1, TGFBR3, TIMP3, TJP2, TUBB4B, UBC, YWHAB

Column: NIHMS1870531-supplement-10.xlsx-Old_IPA_Output-Unnamed_12
Caption: housekeeping genes, including Gapdh and Rplp0, were significantly more variable with age across tissues (**Table S8**)
Genes (53): CDK6, COL6A2, COL6A3, DBP, E2F5, E2F7, FZD6, GNAI2, GNG12, HDAC4, HERPUD1, HIF1A, HSPB2, HTR2A, JUN, KDR, MAGI1, MAP2K2, MMP14, MPRIP, NGF, NMRK2, NPC1, NR3C2, NUP50, PDE6D, PFKFB3, PIKFYVE, PIM1, PPP2R3A, PRKAR1A, PRKCA, PRKCE, PRUNE1, PYGO1, RAPGEF4, RELB, RHOBTB1, RHOU, RORC, RPS6KA5, SAP30, SMAD2, SOD3, STON2, STXBP3, TAF4B, TGFBR3, TJP2, TLR3, TUBG1, TWIST1, WEE1

Column: NIHMS1870531-supplement-10.xlsx-Old_IPA_Output-Unnamed_13
Caption: housekeeping genes, including Gapdh and Rplp0, were significantly more variable with age across tissues (**Table S8**)
Genes (46): COL6A3, E2F5, E2F7, EGFR, EIF4EBP1, GNB5, GPR146, HDAC4, HIF1A, HSP90AB1, ITGA11, JUN, LASP1, MAP2K2, NUDT12, NUP62, PDE1B, PIKFYVE, PIP5K1B, PPAT, PPP2R3A, PRKAR1A, PRKCA, PRKCE, PRR5L, PRUNE1, PSMC6, PTPRN, RALGDS, RAPGEF4, RELB, RHOBTB1, RHOU, SAP30L, SMAD2, SMARCA2, SNW1, TAF9B, TGFBR3, THBS3, TLR3, TNFAIP3, TNPO1, TUBA8, UBC, YWHAB

Column: NIHMS1870531-supplement-10.xlsx-Old_IPA_Output-Unnamed_14
Caption: housekeeping genes, including Gapdh and Rplp0, were significantly more variable with age across tissues (**Table S8**)
Genes (41): E2F7, EGFR, EIF4EBP1, ELK3, FADD, GNAI2, GNG12, GPR22, HIF1A, HSPB1, ITGA11, ITGAV, JUN, MAP2K2, MMP14, NDUFS1, PARD6G, PARP16, PDE3A, PIKFYVE, PIP5K1B, PPM1K, PRKAR1A, PRKCA, PRKCE, PTPRN, PTPRO, RAPGEF4, RCAN1, RELB, RHOBTB1, RHOU, RPS6KA5, SMAD2, SMARCD3, SOD3, SOX9, TLR3, TSPAN4, TUBB2A, UBC

Column: NIHMS1870531-supplement-10.xlsx-Old_IPA_Output-Unnamed_15
Caption: housekeeping genes, including Gapdh and Rplp0, were significantly more variable with age across tissues (**Table S8**)
Genes (34): ETS2, FGF18, FZD6, GNB5, GPR146, HSPB2, HTR2A, IGFBP4, ITGA11, ITGAV, MAP2K2, MAP3K6, NR3C2, PDE6D, PIP5K1B, PPP2R3A, PRKCA, PRKCE, PSMA8, PTPRO, RALGDS, RELB, RHOBTB1, RHOU, RPS6KA5, SNW1, SRP72, TGFBR3, TLR3, TSPO, TUBB2B, TWIST1, UBE2M, YWHAB

Column: NIHMS1870531-supplement-10.xlsx-Old_IPA_Output-Unnamed_16
Caption: housekeeping genes, including Gapdh and Rplp0, were significantly more variable with age across tissues (**Table S8**)
Genes (24): FZD6, GNAI2, GNB5, GNG12, GPR22, ITGA11, ITGAV, JUN, KDR, MMP14, PIKFYVE, PPP2R3A, PRKAR1A, PRKCA, PRKCE, PSMC6, RELB, RHOU, RPS6KA5, SOD3, TNPO1, TUBA8, TUBB4B, UBR1

Column: NIHMS1870531-supplement-10.xlsx-Old_IPA_Output-Unnamed_17
Caption: housekeeping genes, including Gapdh and Rplp0, were significantly more variable with age across tissues (**Table S8**)
Genes (24): GNB5, GNG12, HIF1A, HTR2A, ITGAV, KDR, LNPEP, MAP2K2, MPRIP, NAMPT, PIP5K1B, PRKCA, PRKCE, RAPGEF4, RELB, RHOBTB1, RORC, SMAD2, SMARCA2, TAF9B, TGFBR3, TUBG1, USP2, ZBTB14

Column: NIHMS1870531-supplement-10.xlsx-Old_IPA_Output-Unnamed_18
Caption: housekeeping genes, including Gapdh and Rplp0, were significantly more variable with age across tissues (**Table S8**)
Genes (24): GNG12, GPR146, HLF, INSR, JARID2, JUN, MAP2K2, MAP3K6, NDUFS1, PPP2R3A, PRKCA, PRKCE, RELB, RHOU, RPS6KA5, SAT2, SMAD2, SMARCA2, SMARCD3, SOD3, TLR3, TP53RK, UBC, USP22

Column: NIHMS1870531-supplement-10.xlsx-Old_IPA_Output-Unnamed_19
Caption: housekeeping genes, including Gapdh and Rplp0, were significantly more variable with age across tissues (**Table S8**)
Genes (17): GPR22, HDAC4, JUN, KDR, MAP2K2, MMP14, PDE1B, PRKAR1A, PRKCE, PTPRE, RELB, RPS6KA5, SMAD2, SMARCD3, USP28, YWHAB, ZDHHC17

Column: NIHMS1870531-supplement-10.xlsx-Old_IPA_Output-Unnamed_20
Caption: housekeeping genes, including Gapdh and Rplp0, were significantly more variable with age across tissues (**Table S8**)
Genes (14): HIF1A, MAP2K2, MAP3K6, MMP14, NFIL3, NGF, PDE3A, PRKCA, PTPRN, RAPGEF4, SMAD2, SNW1, SOX9, TAF4B

Column: NIHMS1870531-supplement-10.xlsx-Old_IPA_Output-Unnamed_21
Caption: housekeeping genes, including Gapdh and Rplp0, were significantly more variable with age across tissues (**Table S8**)
Genes (15): HTR2A, ITGA11, NGF, NKX2-5, PDE6D, PLXND1, PRKAR1A, PRKCE, PTPRO, RELB, SOD3, TAF9B, TGFBR3, TIMP3, TLR3

Column: NIHMS1870531-supplement-10.xlsx-Old_IPA_Output-Unnamed_22
Caption: housekeeping genes, including Gapdh and Rplp0, were significantly more variable with age across tissues (**Table S8**)
Genes (9): ITGAV, JUN, NR1D1, PDE1B, PRKAR1A, PRKCA, RELB, RPS6KA5, TSC22D3

Column: NIHMS1870531-supplement-10.xlsx-Old_IPA_Output-Unnamed_23
Caption: housekeeping genes, including Gapdh and Rplp0, were significantly more variable with age across tissues (**Table S8**)
Genes (9): JUN, MAP2K2, NR1D2, PDE3A, PRKCA, PRKCE, RHOBTB1, SMAD2, YWHAB

Column: NIHMS1870531-supplement-10.xlsx-Old_IPA_Output-Unnamed_24
Caption: housekeeping genes, including Gapdh and Rplp0, were significantly more variable with age across tissues (**Table S8**)
Genes (7): MAP2K2, PDE6D, PER2, PPP2R3A, PRKCE, RHOU, TGFBR3

Column: NIHMS1870531-supplement-10.xlsx-Old_IPA_Output-Unnamed_25
Caption: housekeeping genes, including Gapdh and Rplp0, were significantly more variable with age across tissues (**Table S8**)
Genes (6): MAX, PER3, PRKAR1A, RAPGEF4, SEMA4C, SMAD2

Column: NIHMS1870531-supplement-10.xlsx-Old_IPA_Output-Unnamed_26
Caption: housekeeping genes, including Gapdh and Rplp0, were significantly more variable with age across tissues (**Table S8**)
Genes (5): PRKAR1A, PRKCA, RELB, SEMA6D, TGFBR3

Column: NIHMS1870531-supplement-6.xlsx-Young_ClockOutput-Unnamed_4
Caption: across the lifespan, including the unfolded protein response and xenobiotic metabolism (Figure 3A and **Table S4**)
Genes (98): ACOT11, ACOX3, ADAMTS1, ADARB2, ADIPOR2, AKT1S1, ANAPC7, ANGPTL4, AP1M1, APRT, ASAP1, ATP8B1, ATXN1, BAG3, BCO2, BMAL1, BTG2, CACNA2D4, CALR, CAPN10, CCKBR, CCND1, CD44, CDC42EP1, CDH9, CDK2, CGA, CLEC7A, COX6A2, CREB5, CREM, CRYAB, CYP4F12, DNAJA4, DTX4, E2F2, ECHDC3, ELMO1, ENDOU, EPHB1, EPN3, FGD3, FGF22, FKBP4, FZD10, GALNS, GAPDH, GBX2, GDA, GLUL, GPD2, GPT2, GPX7, GRM1, GUCY2F, HEXA, HIF3A, HLA-A, HMGCS2, HSP90AB1, HTR1A, INPP5A, IRAK2, IRF1, ITGA7, JUN, LEF1, LPCAT3, MAP2K6, MAPK3, MMP14, MMP2, MTHFD1L, NFKBIE, NPY2R, NUDT5, PAOX, PDE9A, PLA2G5, PLAT, PLCG2, POR, PPP1CC, PRKAB1, PRKCD, RDH13, REST, RORA, RPA2, SAT1, SMAD9, SOCS3, SRD5A3, TXNRD3, UMPS, UROS, VAV3, WARS2

Column: NIHMS1870531-supplement-6.xlsx-Young_ClockOutput-Unnamed_5
Caption: across the lifespan, including the unfolded protein response and xenobiotic metabolism (Figure 3A and **Table S4**)
Genes (75): ACOT2, BHLHE40, BMAL1, CACNA2D4, CALR, CAPN10, CCKBR, CCND1, CD44, CDH9, CDK2, CREB5, CREM, DNAJA4, DNAJB1, DYNLL1, E2F2, EPHB1, ETV5, FANCM, FGF22, FKBP5, FZD10, GABRA4, GAPDH, GDA, GLUL, GPD2, GPER1, GRM1, GUCY2F, HEXA, HLA-A, HMGCS2, HSP90AB1, HSPA2, ID2, IQGAP2, IRAK2, IRF1, ITGA7, JUN, LEF1, LPCAT3, MAP2K6, MAPK3, MBOAT1, MCM9, MMP14, MMP2, NDUFB2, NFKBIE, NUDT5, PARD3, PATJ, PDE9A, PDIA6, PLA2G5, PLCG2, PPP1CC, PPP1R10, PRKAB1, PRKCD, PRKCH, RASD1, REST, RHOU, SAT1, SERPINE1, SOCS3, TCF7L2, TRAF1, UMPS, UVSSA, ZFP36L2

Column: NIHMS1870531-supplement-6.xlsx-Young_ClockOutput-Unnamed_6
Caption: across the lifespan, including the unfolded protein response and xenobiotic metabolism (Figure 3A and **Table S4**)
Genes (64): BHLHE40, CACNA2D4, CCND1, CDK2, CGA, CLEC7A, COX6A2, CREB5, CREM, DNAJB1, DNAJB2, E2F2, EPHB1, FGF22, FSHB, FZD10, GLUL, GPER1, GPX7, GRM1, GUCY2F, HLA-A, HMGCS2, HSP90AB1, HSPA2, HTR1A, ID2, IQGAP2, IRF1, ITGA7, JUN, KLF11, LEF1, MAP2K6, MAPK3, MMP2, NFKBIE, NFYA, NPY1R, NR1D1, PATJ, PDK4, PLA2G5, PLCG2, PPP1CC, PPP1R10, PRKAB1, PRKCD, PRKCH, RASD1, RGS3, RHOU, RORA, RPA2, S1PR2, SENP2, SOCS3, SRD5A3, TCF7L2, TFRC, TIMP4, TRAF1, TRAF4, WNT3

Column: NIHMS1870531-supplement-6.xlsx-Young_ClockOutput-Unnamed_7
Caption: across the lifespan, including the unfolded protein response and xenobiotic metabolism (Figure 3A and **Table S4**)
Genes (55): CACNA2D4, CAPN10, CREB5, CREM, DNAJB1, DNAJB2, E2F2, ELMO1, FKBP5, FZD10, GLE1, GPER1, GRM1, GUCY2F, HECW1, HHAT, HLA-A, HSP90AB1, HTR1A, IRAK2, IRF1, ITGA7, JUN, LEF1, MAP2K6, MAPK3, MMP2, NDUFB2, NFIL3, NFKBIE, PLA2G5, PLAT, PLCG2, PPP1CC, PPP1R10, PRKAB1, PRKCD, PRKCH, PRKG2, RASD1, RDH13, RHOU, S1PR2, S1PR3, SCN1A, SENP2, SLC12A8, SMAD9, SOCS3, TCF7L2, TIMM50, TNNT1, TRAF1, VAV3, WNT3

Column: NIHMS1870531-supplement-6.xlsx-Young_ClockOutput-Unnamed_8
Caption: across the lifespan, including the unfolded protein response and xenobiotic metabolism (Figure 3A and **Table S4**)
Genes (47): CCND1, CIART, E2F2, FSHB, FZD10, GPER1, HHAT, HLA-A, HSP90AB1, HSPA2, IRAK2, JUN, KDELR1, LEF1, LRRC4C, MAP2K6, MAPK3, MMP14, MMP2, NDUFB2, NFIL3, NFKBIE, OPTN, PDE9A, PLA2G5, PLCG2, PPP1CC, PPP1R10, PRKAB1, PRKCD, PRKCH, PRKG2, RASD1, RHOU, RPL13, S1PR3, SAT1, SERPINE1, SLC29A1, SLC8B1, SMAD9, SOCS3, TCF7L2, TRAF1, TRAF4, TXNRD3, WNT3

Column: NIHMS1870531-supplement-6.xlsx-Young_ClockOutput-Unnamed_9
Caption: across the lifespan, including the unfolded protein response and xenobiotic metabolism (Figure 3A and **Table S4**)
Genes (42): CDK2, CIRBP, FZD10, GPER1, GPR153, HSP90AB1, HSPA2, ITGA7, JUN, LEF1, MAP2K6, MAPK3, MMP14, MMP2, NFKBIE, NPY1R, PARD3, PLCG2, PPP1CC, PPP1R10, PRKAB1, PRKCD, PRKCH, PRKG2, RASD1, RGS3, RHOU, RORA, S1PR2, SAT1, SERPINE1, SFRP5, SMAD9, SOCS3, TCF7L2, TIMM50, TIMP4, TNNT1, TRAF4, UCK1, VAV3, WNT3

Column: NIHMS1870531-supplement-6.xlsx-Young_ClockOutput-Unnamed_10
Caption: across the lifespan, including the unfolded protein response and xenobiotic metabolism (Figure 3A and **Table S4**)
Genes (32): CREB5, E2F2, GPER1, GPR153, GRM1, JUN, LEF1, MAP2K6, MAPK3, MMP14, MMP2, NFKBIE, PDE9A, PDIA6, PLCG2, PPP1R10, PRKCD, PRKCH, PRKG2, RAMP3, RASD1, REST, RGS16, RHOU, S1PR3, SERPINE1, SOCS3, TCF7L2, TFRC, TIMP4, TRPC3, VAV3

Column: NIHMS1870531-supplement-6.xlsx-Young_ClockOutput-Unnamed_11
Caption: across the lifespan, including the unfolded protein response and xenobiotic metabolism (Figure 3A and **Table S4**)
Genes (31): CRY1, GPR153, GRM1, HTR1A, JUN, LEF1, MAP2K6, MAPK3, MMP14, MMP2, NFKBIE, PDE9A, PLA2G5, PLCG2, PRKAB1, PRKCD, PRKCH, RASD1, RASGRP3, RHOU, S1PR3, SFRP5, SMAD9, SOCS3, TCF7L2, TGFB1I1, TRPC3, TRPC6, TSPAN4, VAV3, WNT3

Column: NIHMS1870531-supplement-6.xlsx-Young_ClockOutput-Unnamed_12
Caption: across the lifespan, including the unfolded protein response and xenobiotic metabolism (Figure 3A and **Table S4**)
Genes (25): DBP, GRM1, HTR1A, JUN, MAP2K6, MAPK3, MMP2, NFKBIE, NTNG1, NUP35, PDE9A, PLCG2, PRKAB1, PRKCD, PRKCH, PRKG2, RASD1, RGS16, RHOU, SMAD9, SYT13, TCF7L2, TGFB1I1, TRAF1, WNT3

Column: NIHMS1870531-supplement-6.xlsx-Young_ClockOutput-Unnamed_13
Caption: across the lifespan, including the unfolded protein response and xenobiotic metabolism (Figure 3A and **Table S4**)
Genes (19): GUCY2F, HTR1A, ITGA7, MAP2K6, MAPK3, NDUFB2, NPY1R, NUP62, PLCG2, PRKCD, PRKCH, RASD1, RGS20, RHOU, SYT17, TCF7L2, TRAF4, VAV3, WNT3

Column: NIHMS1870531-supplement-6.xlsx-Young_ClockOutput-Unnamed_14
Caption: across the lifespan, including the unfolded protein response and xenobiotic metabolism (Figure 3A and **Table S4**)
Genes (19): HLF, JUN, MAP2K6, MAPK3, NFKBIE, NPY2R, NUP93, PDK4, PLCG2, PPP1CC, PRKCD, PRKCH, RASD1, REST, RGS3, S1PR3, SERPINE1, TCF7L2, WNT3

Column: NIHMS1870531-supplement-6.xlsx-Young_ClockOutput-Unnamed_15
Caption: across the lifespan, including the unfolded protein response and xenobiotic metabolism (Figure 3A and **Table S4**)
Genes (17): MAP2K6, MAPK3, NFKBIE, PARD3, PDK4, PLCG2, PPP1R10, PRKAB1, PRKCD, PRKCH, RASD1, RGS8, SAT1, SMAD9, TCERG1, TCF7L2, WNT3

Column: NIHMS1870531-supplement-6.xlsx-Young_ClockOutput-Unnamed_16
Caption: across the lifespan, including the unfolded protein response and xenobiotic metabolism (Figure 3A and **Table S4**)
Genes (11): MAPK3, MMP2, NPY1R, PLA2G5, PRKCD, PRKCH, RASD1, SERPINE1, STIP1, TCF7L2, WNT3

Column: NIHMS1870531-supplement-6.xlsx-Young_ClockOutput-Unnamed_17
Caption: across the lifespan, including the unfolded protein response and xenobiotic metabolism (Figure 3A and **Table S4**)
Genes (10): NFIL3, NPY1R, NPY2R, PRKAB1, PRKCH, RASD1, RGS3, SFRP5, SMAD9, WNT3

Column: NIHMS1870531-supplement-6.xlsx-Young_ClockOutput-Unnamed_18
Caption: across the lifespan, including the unfolded protein response and xenobiotic metabolism (Figure 3A and **Table S4**)
Genes (9): NPY2R, NR1D1, PDE9A, PLA2G5, PTPN3, RASD1, RHOU, SOCS3, WNT3

Column: NIHMS1870531-supplement-6.xlsx-Young_ClockOutput-Unnamed_19
Caption: across the lifespan, including the unfolded protein response and xenobiotic metabolism (Figure 3A and **Table S4**)
Genes (8): PLCG2, PPP1CC, PTPN4, RHOU, S1PR2, SERPINE1, SMAD9, TCF7L2

Column: NIHMS1870531-supplement-6.xlsx-Young_ClockOutput-Unnamed_20
Caption: across the lifespan, including the unfolded protein response and xenobiotic metabolism (Figure 3A and **Table S4**)
Genes (10): PPP1R10, PRKAB1, PRKCD, RASD1, S1PR3, SERPINE1, TCF7L2, TRAF1, TSC22D3, WNT3

Column: NIHMS1870531-supplement-6.xlsx-Young_ClockOutput-Unnamed_21
Caption: across the lifespan, including the unfolded protein response and xenobiotic metabolism (Figure 3A and **Table S4**)
Genes (7): PRKCD, PRKCH, RGS16, SSTR1, TCF7L2, TIMM50, TRAF4

Column: NIHMS1870531-supplement-6.xlsx-Young_ClockOutput-Unnamed_22
Caption: across the lifespan, including the unfolded protein response and xenobiotic metabolism (Figure 3A and **Table S4**)
Genes (6): PRKCH, RASD1, S1PR2, TFRC, TRHR, WNT3

Column: NIHMS1870531-supplement-6.xlsx-Young_ClockOutput-Unnamed_23
Caption: across the lifespan, including the unfolded protein response and xenobiotic metabolism (Figure 3A and **Table S4**)
Genes (5): PRKG2, RASD1, S1PR2, S1PR3, WNT3

Column: NIHMS1870531-supplement-6.xlsx-Aged_ClockOutput-Unnamed_4
Caption: across the lifespan, including the unfolded protein response and xenobiotic metabolism (Figure 3A and **Table S4**)
Genes (106): AASS, ABCG2, ABHD5, ACOT11, ACP3, ACSF3, ACVR1C, ADAMTS1, AHCYL2, ALDH3A2, AMOT, ANLN, AP3B1, APH1B, APLN, AQP4, ARHGEF15, ASIC2, ATP2C1, AZIN2, BMAL1, BMPR1B, BRCA1, BTG2, CAPN2, CBX4, CCND1, CCRL2, CD22, CDH19, CDKN1A, CITED2, CNOT9, CREB5, CTPS1, CTSC, CUL4A, CYFIP1, DAPP1, DIO2, DNAJA4, DNAJC3, DPYSL2, EDN1, EGFR, ENOX1, EPHX2, EPM2A, ERCC3, FABP7, FGF10, FMO2, GABRR2, GALM, GGT7, GLUL, GPD2, GPT2, HAGHL, HHIP, HMGCS2, HRH3, HTR2A, HTRA1, HTRA2, ID2, IPMK, IRAK2, ISY1-RAB43, ITGAV, KCNJ9, KEAP1, LPL, MAP2K5, MAP2K6, MCM7, MMP14, MTHFD1L, NFATC3, PAPSS2, PCYOX1, PCYT1A, PDGFD, PLA2G4A, PLCE1, PLD1, POR, PPCS, PRKCH, PRKCQ, PSMD11, PTK2, RASD1, RB1, RPE, SAP30, SLC18A3, SPP1, TCF7L2, TJP1, TLR9, TPK1, TXNRD2, UXS1, VANGL1, XYLT2

Column: NIHMS1870531-supplement-6.xlsx-Aged_ClockOutput-Unnamed_5
Caption: across the lifespan, including the unfolded protein response and xenobiotic metabolism (Figure 3A and **Table S4**)
Genes (83): ADAMTS1, ALDH3A2, APH1B, AQP9, ARHGEF15, BMPR1B, BRCA1, CAPN2, CCND1, CCRL2, CD22, CDH19, CDKN1A, CIART, CITED2, CREB5, DHX29, DIO2, DIS3L, DNAJB1, EDN1, EGFR, EIF2AK1, ELK3, EPM2A, ERCC3, FABP7, FARP2, FGF10, FGF11, FGF2, GABRR2, GLUL, GPAT4, GPD2, GPR135, HMGCS2, HNRNPD, HRH3, HSPA5, HTR2A, HTR7, HTRA2, HUS1, IPMK, IRAK2, ITCH, ITGAV, KCNJ9, KEAP1, MAP2K5, MAP2K6, MMP14, NFATC3, NPY1R, NTN1, NUDT5, PCYOX1, PDGFD, PIAS3, PLA2G4A, PLCE1, PLD1, PLEKHA1, POLA1, POR, PRKCH, PRKCQ, PRPF18, PTK2, RASD1, RB1, RHOQ, SDC4, SLC1A6, TCF12, TCF7L2, TJP2, TLR9, TXNRD3, VAMP2, WNT3, ZDHHC6

Column: NIHMS1870531-supplement-6.xlsx-Aged_ClockOutput-Unnamed_6
Caption: across the lifespan, including the unfolded protein response and xenobiotic metabolism (Figure 3A and **Table S4**)
Genes (77): BMPR1B, CCND1, CCRL2, CDKN1A, CIRBP, CREB5, CYFIP1, DAPP1, DNAJB1, DNAJC1, DPYSL2, EDN1, EGFR, ELK3, EPM2A, ERCC3, EYA1, FARP2, FERMT2, FGF10, FGF11, FGF2, FMO2, GPR137C, HIF3A, HMGCS2, HSPA5, HTR7, HTRA1, HTRA2, HUS1, IRAK2, ITGAV, LDAH, LDB1, LPL, MAP2K5, MAP2K6, MMP14, NFATC3, NLGN3, NUDT5, PAPSS2, PARN, PDGFD, PHF10, PLA2G4A, PLCE1, PLD1, PLPPR3, POLA1, PON3, PPIF, PRKCH, PRKCQ, PRPF18, PTH1R, PTK2, PTPN13, RASD1, RB1, RBL2, RGS16, RHOQ, RHOV, SDC4, SFRP1, SH3GLB1, SLC18A3, SPP1, TCF7L2, TJP2, TLR9, TOLLIP, VAMP2, WNT3, WNT9B

Column: NIHMS1870531-supplement-6.xlsx-Aged_ClockOutput-Unnamed_7
Caption: across the lifespan, including the unfolded protein response and xenobiotic metabolism (Figure 3A and **Table S4**)
Genes (65): BRCA1, CDKN1A, CREB5, DNAJC28, DNAJC3, EDN1, EGFR, ELK3, EPM2A, ERCC3, ETV5, FARP2, FGF10, FGF11, FGF2, FMO2, GABRR2, GPR146, HHAT, HMGCS2, HSPA5, IRAK2, ITGAV, KEAP1, LPL, LRRK2, MAP2K5, MAP2K6, MCM7, NFATC3, NFIL3, NPY1R, PDGFD, PDK3, PHF10, PLA2G4A, PLCE1, PLD1, PLEKHA1, PPIF, PRKCH, PRKCQ, PSMD11, PTK2, PTPN13, RASD1, RB1, RBL2, RHOQ, RHOV, SLC29A1, SNAP29, SPP1, TCF7L2, TJP1, TJP2, TNS3, TOLLIP, TXNRD2, VPS36, WNT3, WNT9B, WWTR1, ZDHHC6, ZNF420

Column: NIHMS1870531-supplement-6.xlsx-Aged_ClockOutput-Unnamed_8
Caption: across the lifespan, including the unfolded protein response and xenobiotic metabolism (Figure 3A and **Table S4**)
Genes (57): CCND1, CRY1, DNAJC3, EGFR, ELK3, FGF10, FGF11, FGF2, FKBP5, GLUL, GPR135, GPR162, HHIP, HNRNPD, HSPA5, ID2, ITGAV, LPL, MAP2K5, MAP2K6, MMP14, MYO6, NFATC3, NFIL3, PAPSS2, PDGFD, PDK4, PHF10, PIAS3, PLA2G4A, PLCE1, PLD1, POLA1, PRKCH, PRKCQ, PTH1R, PTK2, PTPN13, RAB4A, RAMP3, RASD1, RB1, RBL2, RHOQ, RHOV, SFRP1, SYT13, TCF7L2, TJP2, TLR9, TNS3, TXNRD2, TXNRD3, USP6NL, VAMP2, WNT3, WNT9B

Column: NIHMS1870531-supplement-6.xlsx-Aged_ClockOutput-Unnamed_9
Caption: across the lifespan, including the unfolded protein response and xenobiotic metabolism (Figure 3A and **Table S4**)
Genes (38): CDKN1A, DBP, FGF2, GPR135, GPR137C, HRH3, HSPA5, ID2, IRAK2, ITGAV, KEAP1, MAP2K5, MAP2K6, MMP14, NFATC3, NR1D1, NTN1, PCYOX1, PDGFD, PLCE1, PPM1G, PREX2, PRKCH, PRKCQ, PTK2, PTPN13, RASD1, RB1, RBL2, RHOQ, RHOV, SDC4, SPP1, TLR9, TNS3, VAMP2, WNT9B, WWTR1

Column: NIHMS1870531-supplement-6.xlsx-Aged_ClockOutput-Unnamed_10
Caption: across the lifespan, including the unfolded protein response and xenobiotic metabolism (Figure 3A and **Table S4**)
Genes (30): GPR137C, GPR146, HHAT, HSPA5, HSPH1, HTR2A, ITGAV, KCNJ9, MAP2K5, MAP2K6, MMP14, PDGFD, PER2, PLCE1, PLD1, PRKCH, PRKCQ, PTK2, RAB39A, RASD1, RB1, RBL2, RGS16, RHOQ, RHOV, SPP1, TCF7L2, TJP1, TLR9, TSPAN4

Column: NIHMS1870531-supplement-6.xlsx-Aged_ClockOutput-Unnamed_11
Caption: across the lifespan, including the unfolded protein response and xenobiotic metabolism (Figure 3A and **Table S4**)
Genes (25): GPR146, GPR162, HTR7, ITGAV, MAP2K5, MAP2K6, MMP14, NFATC3, PDGFD, PLCE1, PRKCH, PRKCQ, PSMD11, PTK2, RAB4A, RASD1, RB1, RGS16, RHOQ, RHOV, SPP1, TCF7L2, TJP1, TLR9, WNT3

Column: NIHMS1870531-supplement-6.xlsx-Aged_ClockOutput-Unnamed_12
Caption: across the lifespan, including the unfolded protein response and xenobiotic metabolism (Figure 3A and **Table S4**)
Genes (26): GPR162, HRH3, ITGAV, MAP2K6, MMP14, NFATC3, NFIL3, NTN1, PDGFD, PDK3, PDK4, PLA2G4A, PRKCH, PRKCQ, PSMD11, RASD1, RB1, RBL2, RHOV, SAP30, SH3GLB1, TCF7L2, TJP2, USP33, WNT3, WNT9B

Column: NIHMS1870531-supplement-6.xlsx-Aged_ClockOutput-Unnamed_13
Caption: across the lifespan, including the unfolded protein response and xenobiotic metabolism (Figure 3A and **Table S4**)
Genes (21): HRH3, HTR2A, MAP2K5, NR1D1, NTNG1, PDGFD, PDK4, PHF10, PLCE1, PRKCH, PRKCQ, PTK2, RASD1, RBL2, RHOQ, TCERG1, TCF7L2, TLR9, WNT3, WNT9B, WWTR1

Column: NIHMS1870531-supplement-6.xlsx-Aged_ClockOutput-Unnamed_14
Caption: across the lifespan, including the unfolded protein response and xenobiotic metabolism (Figure 3A and **Table S4**)
Genes (18): HTR2A, HTR7, MAP2K6, PDGFD, PER2, PLA2G4A, PRKCH, PRKCQ, PTK2, PTPN13, RASD1, RHOQ, RHOV, TCF7L2, VAMP2, WNT3, WNT9B, ZEB2

Column: NIHMS1870531-supplement-6.xlsx-Aged_ClockOutput-Unnamed_15
Caption: across the lifespan, including the unfolded protein response and xenobiotic metabolism (Figure 3A and **Table S4**)
Genes (13): HTR7, MAP2K5, NPY1R, PLCE1, PRKCQ, PTK2, PTPRA, RASD1, RB1, RHOV, SFRP1, WNT3, WNT9B

Column: NIHMS1870531-supplement-6.xlsx-Aged_ClockOutput-Unnamed_16
Caption: across the lifespan, including the unfolded protein response and xenobiotic metabolism (Figure 3A and **Table S4**)
Genes (11): MAP2K6, NPY1R, PLA2G4A, PRKCH, PTK2, RASD1, RBL2, TCF7L2, TSC22D3, WNT9B, WWTR1

Column: NIHMS1870531-supplement-6.xlsx-Aged_ClockOutput-Unnamed_17
Caption: across the lifespan, including the unfolded protein response and xenobiotic metabolism (Figure 3A and **Table S4**)
Genes (10): NFATC3, PLCE1, PLD1, PRKCH, PRKCQ, RASD1, RB1, TLR9, WNT3, ZEB2

Column: NIHMS1870531-supplement-6.xlsx-Aged_ClockOutput-Unnamed_18
Caption: across the lifespan, including the unfolded protein response and xenobiotic metabolism (Figure 3A and **Table S4**)
Genes (9): NPY1R, PRKCH, PRKCQ, PTK2, RASD1, RBL2, RHOQ, WNT3, WNT9B

Column: NIHMS1870531-supplement-6.xlsx-Aged_ClockOutput-Unnamed_19
Caption: across the lifespan, including the unfolded protein response and xenobiotic metabolism (Figure 3A and **Table S4**)
Genes (8): PLCE1, PRKCQ, PTH1R, RASD1, RHOQ, RHOV, WNT9B, WWTR1

Column: NIHMS1870531-supplement-6.xlsx-Aged_ClockOutput-Unnamed_20
Caption: across the lifespan, including the unfolded protein response and xenobiotic metabolism (Figure 3A and **Table S4**)
Genes (6): PREX2, PTH1R, RASD1, RHOV, SPP1, WNT3

Column: NIHMS1870531-supplement-6.xlsx-Aged_ClockOutput-Unnamed_21
Caption: across the lifespan, including the unfolded protein response and xenobiotic metabolism (Figure 3A and **Table S4**)
Genes (6): PTH1R, PTK2, RASD1, TCF7L2, WNT3, WNT9B

Column: NIHMS1870531-supplement-6.xlsx-Old_ClockOutput-Unnamed_4
Caption: across the lifespan, including the unfolded protein response and xenobiotic metabolism (Figure 3A and **Table S4**)
Genes (45): ABCG2, ADCY5, ADGRG6, ADORA2A, ASNS, ATP6V1B2, CAMKK1, CD163, CDK16, CDS1, CHRM1, CHST10, CPLX2, CRH, CTH, CTHRC1, CX3CL1, EDN3, EPHB3, EPHX2, GARS1, GBP5, GNG7, GOT1, GPT2, GRM4, KCNJ11, MAF, NEFH, NGFR, NTRK1, PDE1B, PIP5K1B, PLK2, PRKCZ, PRMT8, PTK2B, RASD2, RHOBTB2, SDC4, TP73, UBE2A, UROS, WASF1, XBP1

Column: NIHMS1870531-supplement-6.xlsx-Old_ClockOutput-Unnamed_5
Caption: across the lifespan, including the unfolded protein response and xenobiotic metabolism (Figure 3A and **Table S4**)
Genes (34): ADGRG6, ADORA2A, AHNAK, ATP6V1G2, CABLES1, CAMKK1, CDK16, CHRM1, CPLX1, CRH, CTH, DRD2, FNDC5, GABRD, GNG7, GOT1, GRM4, KCNJ11, MAF, NGFR, NTRK1, PDE1B, PIP5K1B, PRKCZ, PRMT8, PTK2B, RASD2, RGS16, RHOBTB2, RHOU, SDC4, TNNT1, VIP, WASF1

Column: NIHMS1870531-supplement-6.xlsx-Old_ClockOutput-Unnamed_6
Caption: across the lifespan, including the unfolded protein response and xenobiotic metabolism (Figure 3A and **Table S4**)
Genes (24): ADORA2A, CD163, CHRM1, CPLX2, CTH, DRD2, GNG7, GRM4, KCNJ11, NGFR, NTRK1, PDE1B, PRKCZ, PRMT8, PTK2B, RAP1GAP, RASD2, RHOBTB2, RHOU, SDC4, TP73, TRPC3, TSC22D3, WASF1

Column: NIHMS1870531-supplement-6.xlsx-Old_ClockOutput-Unnamed_7
Caption: across the lifespan, including the unfolded protein response and xenobiotic metabolism (Figure 3A and **Table S4**)
Genes (20): CHRM1, DRD2, EPHB3, GABRD, GNG7, GRM4, HIF3A, KCNJ11, NGFR, NTRK1, PDE1B, PRKCZ, PTK2B, RASD2, RHOBTB2, RHOU, RYK, SCN4B, STIP1, WASF1

Column: NIHMS1870531-supplement-6.xlsx-Old_ClockOutput-Unnamed_8
Caption: across the lifespan, including the unfolded protein response and xenobiotic metabolism (Figure 3A and **Table S4**)
Genes (12): DRD2, GNG7, GRM4, KCNJ11, PRKCZ, RAP1GAP, RASD2, RGS16, RHOBTB2, RHOU, RYK, WASF1

Column: NIHMS1870531-supplement-6.xlsx-Old_ClockOutput-Unnamed_9
Caption: across the lifespan, including the unfolded protein response and xenobiotic metabolism (Figure 3A and **Table S4**)
Genes (10): GNG7, GRM4, PDE1B, PIP5K1B, PTK2B, RASD2, RGS12, RHOBTB2, RHOU, TRPC3

Column: NIHMS1870531-supplement-6.xlsx-Old_ClockOutput-Unnamed_10
Caption: across the lifespan, including the unfolded protein response and xenobiotic metabolism (Figure 3A and **Table S4**)
Genes (10): GRM4, PRKCZ, RAP1GAP, RGS12, RGS16, RHOU, RYK, SYT17, VIP, WASF1

Column: NIHMS1870531-supplement-6.xlsx-Old_ClockOutput-Unnamed_11
Caption: across the lifespan, including the unfolded protein response and xenobiotic metabolism (Figure 3A and **Table S4**)
Genes (6): NGFR, PDE1B, PTK2B, RASD2, RGS12, SYT7
